Paper: PMC7310562 (part 4 of 6)
Source: Rummagene, which extracts columns of genes from supplementary tables. Genes are given as human symbols even where the study used another organism, and not in the table's order.

Column: 12862_2020_1633_MOESM1_ESM.xlsx-Table_S8-Unnamed_9
Caption: data across multiple brain regions downloaded from the Allen Brain Atlas [24, 25] (Table **1**)  Additional file 1: Supplementary Tables S1–S12
Genes (2388): RAD9A ZCRB1 KLHL28 YTHDC2 ZMYM2 CA10 ADCY10 ST8SIA5 SIPA1L1 EMP3 LYNX1 CBLN4 SV2B CYB5D1 NALCN ACVR1 ZDHHC14 TMEM65 SPOCK2 CDC27 PRPF40A CSPG4 DNAJC1 ZFHX3 CYBB GPM6B ABAT SMIM7 NR2F1 MEPCE OIP5 IL17RA GSDME TPP2 ADM2 BCL2L11 HS2ST1 DCP1B VRK3 SYN1 RNF7 ERO1A MOSMO METTL17 AMPH CDK2 GRIA3 WDR35 CDHR1 KLHDC1 FAM53C CDH1 NUBP2 RASD2 PCDHB16 NTNG2 IGF1 SOX11 KCNQ5 PNP CNKSR2 TMEM11 SORCS3 CCR4 INSIG1 GPR52 PACSIN1 CD226 OPA3 B4GALT6 RIPPLY3 RASL11B P2RY12 ALCAM MIB1 PTCHD1 PDZRN3 DIRAS3 MGST1 SVIL THBS1 LHX9 TIFA IRAG1 TMEM255A TEX9 TAPBP TRIM33 CEP97 SPDL1 PTN BHLHE22 C1QL2 SLC24A5 TSKU GLS2 PHACTR2 NSUN4 RAB3GAP2 DPAGT1 CDC20 FBXO5 CASK LUC7L2 AFF2 ABCB10 TSPYL2 MYH6 RXRA METTL3 DOCK10 SGIP1 CDH13 CISH LCN15 TMEM209 MRTFB ITPR2 IFI44 CNTNAP2 HINT3 ZFYVE9 NFIB GPRC5B IDH3B FOXO4 GSE1 GALNT17 SQLE LTA4H SDHD HSP90AA1 NRBP2 TICAM1 LRCH1 SYNM SNX18 EDEM2 TP53BP1 ST7L CABLES1 PRKX BCAS1 HPS3 NOC3L PDLIM1 TXLNG FAM181B NPY5R GALNT4 JAKMIP3 NDST4 PCDH7 SLC26A7 RPL27A GARIN3 CALU SLC37A1 CASKIN1 CACNB2 CDC42EP4 PTPN1 LGALS3BP HAS3 PITPNM1 ZBTB16 PON2 SESN1 CPNE8 RNASET2 CHST10 POU3F2 GEMIN4 EPHB2 SH2D3C TUB CLIC1 HIGD2A SALL3 STK17A NTRK2 GPBAR1 PREX1 CLUL1 SLITRK5 PDE4D SPG21 RFXANK USP46 ALDH1B1 FGF5 TLR6 STAU1 PSMB5 FREM1 SPOCK1 MNT ARL6IP6 BAZ1A SAMD4A TFAP2C NDE1 PRICKLE1 MED20 RORA DMAC2 NFIC HASPIN SNRPB NR1H4 ITGB5 SRL SGK1 COMMD2 PUS7L RPL23 PLXDC1 RTN3 FBXW8 SLC8A3 RRM2 BSG RUNX2 ARHGAP10 ITGAV APC2 RASL10B COLQ FANCB ASAP2 CPEB4 HAS2 MOS DNAJC4 TBC1D5 COL25A1 AKR1A1 MKX SPOP DGKG EPHB6 NEK2 RAB8B ZNF552 GPR135 ACOT9 IL12RB2 CLMP SGMS1 TNRC6B COX5A RASSF4 SNRPA FUNDC2 GALT ANO4 MMAA CNR1 WWOX SPAG1 NSG2 LYPD6 FBXL16 SND1 JMJD1C SNCA CANX VCF2 SLC39A13 PCK2 GTF3C1 DBI OTULIN OSBPL3 ZNF277 NPNT NFRKB DLX1 PLCD1 JAK1 CNTN6 ZNF584 CACNA2D2 NAP1L1 ATP1B1 ANKH BAG3 DERL3 ADAP2 PLXND1 ACSF3 PTBP1 EPHX4 ADRB1 FZD2 N4BP2L1 KCNJ6 PRIM2 TCF4 PRR5L TMEM59L FKBP1A RALGPS2 TSLIG3B CRTAP KANK1 PID1 WDR1 SLC22A17 ZDHHC23 CLSPN AGT ANKS1A RCAN2 KCNAB2 SHC4 UGT8 LINGO2 VPS53 SEMA4G TMUB2 SRD5A3 ARPP21 INHBA NIP7 CASZ1 PLXDC2 PRR3 AIF1L CERT1 BARD1 RGS5 RIN2 PATL1 AK2 BCAS3 DKK3 VSIG4 CHN2 CDKL1 RRP1B ANKRD10 DPY19L4 DLGAP4 ANAPC15 PNMA5 PAK6 DDAH2 HTR2A VPS13B POGLUT3 H2BC3 ZNF208 RAPGEF2 DLGAP2 SLC41A2 APPBP2 RARA CDK8 CISD1 RIT1 AK5 SP3 RRP9 TSPAN18 ARHGAP15 MAP4K4 FREM2 LIMD1 OR1F1 JUN TMEM42 NFATC2 RCOR3 NDUFS2 APBB2 ADAMTS9 FAM117B TAP1 MCF2L2 SMIM2 KRT222 FRA10AC1 TBK1 SMC5 DHRS7 DNAJC27 ENTPD3 GABRB2 CSPG5 KIF2C OXR1 FAM222A PRDX6 ZNF496 GHITM GPRASP1 ICA1 CACNA1I CHST7 CHN1 MLEC RAB3D TSR3 EEF1E1 ACBD3 EPHA5 GBA2 CRIM1 GCA BRINP2 TRHDE ZNF232 SLC12A6 AADAT TRO PKNOX2 TNS2 TDP1 PEDS1 PPARD WNT10B GPR68 NBR1 SEMA7A YIF1B PC AIMP1 IRF2 DCC RNF13 CKS2 BCL9 LITAF SLITRK3 LHX6 ZNF76 ATP2B1 TMEM94 TTC23L PLA2G5 SHISA6 KCNK2 ITGAM BMAL1 GFM1 CALN1 CA12 CNTN4 RACGAP1 PTK2B IGDCC3 SLC10A7 NRIP3 BAK1 BANP NEDD4L TP53I3 CDK1 ZNF750 MED1 XYLT2 USP28 ACSS1 GPR85 NUP160 LRP11 ZNF384 PNOC HDAC3 CNKSR3 ACO1 TEX30 MET ACTN4 RPP25 NUMB TPR MFAP2 TNFRSF1B LATS2 SAMD12 STXBP2 IL1RAP TTC28 STAG3 BRCA1 HIPK2 ECHDC3 DACH1 KIF11 PLXNA4 HOOK1 CARD8 HMGN2 MEIS1 XRCC5 ACAT2 NDST3 GRIK3 GLIS3 BTBD3 BCL2 MYO18B LPAR5 SSH3 PROX1 NLK E2F2 PDZRN4 DNMT3A NPAS1 HMGA2 CCT2 PIK3R3 PROM1 RASSF5 PARVA FUCA2 SLC10A4 BBX EPHA3 HS3ST2 DPP4 PHKA2 TPST1 TANK KCNJ16 ENC1 PIWIL4 KRABD3 BOD1L1 KREMEN1 NPR3 MAF1 PSIP1 GABRA4 WDR74 ORAI2 ARHGAP28 LNPK CHRM1 ELMO1 ARL4D BMAL2 GINS3 NFATC3 TK2 POLA1 CCDC22 CX3CR1 RAVER2 B4GALT1 GJA3 LCN9 ZNF670 HK2 GRIA4 RALB CTSC OTOR WWP1 CLNS1A GPR155 DNAJC19 LRPAP1 GLCE IVD ARK2C ARHGAP32 C2CD3 RIT2 ERI2 ATG14 KMT5C LDLR SLC7A14 RYR2 NPTX2 ZDHHC6 LRATD1 LNX1 FGF13 TET1 H2AZ1 CAPN2 SERTAD3 IL1RAPL1 SKA3 CAMK1 PHF12 RND3 ST18 EXTL1 FGF14 GPC5 TRAF5 CDKN1B MACROD1 CCNB1 SEC14L2 POLA2 SLC6A6 BCL11B TNPO3 ITGB3 KCNN2 ELAPOR2 KCNC1 H2BC11 CD46 SEZ6 DOCK1 ST3GAL6 PRDM1 SNX2 KITLG ACADSB EIF4E3 MAN2C1 PFKFB2 RAB27B RBM7 SLCO1B1 GDF5 CYTH4 NRL HMGCR NSD1 IDH2 UBE2Q1 CLDN10 NTN1 STOML2 MAFB RND2 FIBP ITPK1 CCL26 CBX4 FAM20A SEMA6D LGMN RGS16 COMT MAGI2 ARMCX4 ALDH2 C1QC EOMES HR KCNH7 PPAT USP48 AKAP12 ARAP2 LRRC61 TET2 OTULINL TFR2 ODC1 DISC1 SOS1 MPP7 ZNF703 GPC6 MOSPD1 SLC22A23 RNF26 DHX33 PDK4 CDON APBA2 SOHLH2 HRH2 STARD4 FGF12 TPX2 FYRD1 GFAP UBE2T JAKMIP1 FBH1 PES1 POU3F4 GALNT18 SCRN1 ABTB1 SMPDL3A LHX5 NLGN1 UXT ALOX12B SORD DYNC1LI1 RAB27A ASF1A LRRC3B CPNE5 RUNDC3B SPATS2L PTPRK KCNA1 COL19A1 FZD4 LRATD2 RAPGEF4 ALKBH5 TFG NEUROG2 SLITRK6 SH3GL2 TYROBP NES CMTM6 ATP2B3 VSTM2A GLRA1 AKNAD1 RNF122 SPATA20 ST8SIA1 DELE1 LARP1B SEC13 UBA1 RNASE2 PEG10 EPHX1 SHMT2 EIF4A2 PACRG SATB1 GGA1 FZD7 TOX EPB41 AAK1 ZMYM1 PLK2 NUF2 CDCA2 GSTA3 PSME4 NEUROG1 CARD9 CBLL1 CAMK2N2 SF3A1 VIP TJP1 NEUROD4 UBE2E2 PER3 FERMT2 EIF3K SH3BP5L MTHFS ALOX5 CEP170B NRXN3 ST3GAL5 LNX2 RAD54B HIVEP2 FAM162A ABCC4 MCUB KLHL4 MSN NCOA3 PTPRR TLCD4 CLDN6 NLGN4X DLC1 GLUL KIF13A KPNA4 HDAC2 GATAD2A TMX4 SEC24D FMNL1 GTSE1 PPP1R1B C6orf89 H2BC26 GIPC1 DOCK9 IGF2BP1 MYO1F CELF6 TMEM52B CCDC197 KLF9 RAPH1 RCOR2 TERF2 LOXL3 CCT7 HSPA12A HTRA1 SHANK2 CUEDC2 PELI2 AHCYL1 MEGF11 FOXM1 ZBTB37 JPH1 BRWD3 ARL9 REL EIF3H MCCC2 SIGLEC10 AASS TMEM106B CA9 RCN1 GTF2F1 IQGAP3 TGFB2 UCN LSAMP TAC3 BIRC5 SIMC1 NCAPG GRIN2A BZW2 IL13RA1 PADI2 DGKA AP2S1 MAPKAPK2 GREM1 PIGU PPP2R2C ABCD1 PIP5K1A MTA2 EXO1 FHL2 ITGA9 NRSN1 BTBD7 DNM2 SLC6A11 FOXP4 IFT54 LDHA GNPDA1 C2CD2L DLL3 ELOA GNG7 ITPA ITPKA NFYA NIT1 CCDC134 SSTR1 PCBP2 HLF ZSCAN16 FOXF1 CNNM1 MTURN F2RL2 KDM4A AK4 PQBP1 APP DMWD PTPRJ TMEM97 GLT6D1 XK RGR DYRK1A IMMT SULF1 SLC4A8 ST8SIA3 PIGV RPN2 SON SLC12A5 ARVCF SCG2 PITPNC1 PDSS1 IL34 TOP6BL PCBP3 ASB7 KLHL3 FBL MEF2C THRAP3 CNTNAP5 TNFRSF25 SNX13 NAPEPLD SERINC5 SLC24A3 ADGRG6 BRINP3 CHL1 RWDD1 EMX1 TGFB1I1 TRA2B E4F1 PCDHB13 LIFR TOMM20 FZD8 SNX8 AHCYL2 SVBP FLRT2 SFRP1 ZNF385A RNF125 LGR4 DAZAP1 ADD3 SLC2A13 AKAP1 SPTBN4 MED12 SELL RGMA KCNMB2 GPR180 TMC8 YIPF3 LRRC42 LPAR2 KCND2 ACOXL FNTB CENPI KCNB2 PXYLP1 SLC66A3 ZC3H3 PPFIBP2 DENND2C TLE1 WASF3 TRIM58 MCM10 PPARG CEP135 FZD1 TBR1 SKP2 TIMP1 NRSN2 MORC4 DOK5 GPX3 SDK1 L3MBTL4 CKLF CLXN HEY1 ALKBH1 GRIN3A KAZN FOXQ1 RGL3 STOX1 CERK SDE2 CDC45 WDR41 CHST14 CARHSP1 LCP2 ATP2B4 DOK3 PCDH20 PKP4 KRTAP5-2 CEP63 ARL4C SLC7A9 BCL9L ADGRE2 ABCA5 CPNE7 WFDC11 COCH ABCA7 CCDC59 SLC24A2 NPY2R QRFPR BEND4 PAK2 HDDC2 ANOS1 CUL3 GALNT10 LCOR CEND1 CAD OSBPL1A TST SESN3 DCHS1 RRM1 NRCAM PEG3 SLC2A8 WDHD1 L3MBTL3 MDGA1 DDX39A SEZ6L SYNJ1 CHRM3 MID1 CBL TMC2 TNR NOC4L H2AC21 DCLK1 SDHAF3 PILRB FLOT1 DAAM2 CST6 MYRIP WWP2 GOT2 SLC60A1 LGALSL DLG1 LYZ F2R KDELR1 LCORL VIM TRIM56 UBE3B FUT5 DSCAML1 HECW1 LRRTM4 NCKAP5 NBPF11 PYCARD SAMD3 LDAF1 CHRND PDLIM5 ZNF653 SIGMAR1 PRPF19 GSTP1 ENDOD1 JADE1 EML1 RAB3A TMEM43 FBXL7 RPTOR TMEM106C CYFIP2 PHF19 ENOX1 SYF2 REEP6 FAM20B SSTR2 DUSP4 NLRP12 FKBP7 UAP1L1 GAD2 TMEM150A TMPO SERTM1 PDK3 MRPL55 PHF21A DHX32 SCAMP2 TECPR2 MAT2A NR1D2 CDK14 SPICE1 CCNB3 ARHGAP19 IGHMBP2 SLITRK4 TRIM68 PLAG1 MRPL12 HENMT1 CSDC2 EDAR KCNAB1 GTPBP1 CDH20 ERH SASH1 CDK13 PDE8B GABRG1 NRGN PRPS2 CHRDL2 PDGFC H2AC15 TKFC TRIO PLEKHA6 H2BC14 GALNT2 SNX7 SPRY1 ZNF215 CDKN2C FNBP1 TUSC1 DERA PBK ALPK1 USP21 RPS6KA6 MMRN2 STIM1 EXOC4 GPR12 SIPA1L2 NRXN1 RORB TRIM11 KLK15 CDH6 EPHA4 ATP5F1D SHFL H2AJ CHDH ADAP1 TRIM54 ANAPC16 PUS3 EFCC1 RAD54L2 KLF3 IMPDH2 EGLN2 BSND AGTR1 ORAI3 EIF3I OLR1 TCTN2 NT5DC1 PTAFR B3GAT1 ODF4 EPB41L4B GALNT13 MOXD1 XYLB UBA2 GCH1 SLC4A4 NEDD1 PKP2 TXNDC11 CDH12 TEX10 E2F1 DPH6 AUTS2 WLS LPIN2 DYNC1I2 BRAP KCNK3 NRN1 H1-5 GABRA3 NHEJ1 ASCL2 SUSD1 FANCI GTF2A2 DCUN1D3 PTPN2 UBE3A PSMC3 TARS3 BARHL2 ZNF827 SYT9 PAM PCNA FANCC ADCYAP1 SMAD4 ARX KCNS3 SEMA4D KLHDC8B SLC44A5 TEAD2 LGALS8 BMP7 SDCCAG8 TRPC4 ALAS2 DNMBP PAQR4 VAMP8 GRIK2 TRMT9B RPS16 ZNHIT6 MID1IP1 HACD2 BCL11A GABRA1 CYB5B TSPAN14 PDE4DIP ABI3BP POLR2A PCDH15 PTPRU TMEM53 RHOBTB1 NRG1 CLIC4 NTPCR MSL3 GABRB1 EPHA7 MPST TAFA3 GUCY1A1 BOLA1 DHODH KIT ZNF140 PRDM8 TCP11L2 PARPBP OSBPL5 FSTL5 DDX23 RARRES2 PIGZ SLC25A11 RBM5 POLE2 SENP1 TMEM44 NTN4 NSFL1C TKTL1 TMEM200A TOP1 SULF2 KLHDC8A WWC1 ICA1L UTP4 ERBB4 HEATR1 AKAP14 TNC QKI HCRTR2 WEE1 ZBED4 SLC17A7 ZDHHC4 RMND5B SATB2 OSBPL10 MCM5 DPP10 ERGIC3 AIF1 CABP7 SERPINA4 SCN2A IGSF11 RAB30 SCRG1 ZNF507 SCARF1 CXCR4 CD63 CASP7 KEL SCN9A RIOX2 PCDHB3 MALT1 SRSF1 SNX19 KIF3A RBMS1 CD37 ADCY5 PLEKHM2 TMEM145 ARMC1 SNCB MBNL3 FADS3 RASGRP2 ZMIZ1 ADGRB1 CCDC15 HUS1 CENPH PAK1 CRB3 YARS1 S100A9 ZHX2 KIF16B GINS2 AFDN RNF112 PFKFB3 PCDH11X AIM2 VWA5A VWC2 ABRAXAS1 BCL6 DLX2 EGFR ZNF569 PDS5B SNX9 DNAJB5 STC1 CDH11 DIO3 MBLAC2 MFSD8 PPP1R12A MYO1C EXPH5 SPG11 RRP12 NEDD9 NEK6 GDA HS3ST1 PPM1J TIPRL GRM5 CRY2 MCTP2 UPF3B SEC14L1 GLRX2 IGF2R CLSTN3 DBN1 PDE1C PIP5K1B FBXW7 SUFU ANK3 P2RX5 LRFN5 DZIP1 SEC31A CDHR3 CENPK MRPL40 PNCK OSR2 HTATIP2 ELAVL4 ENTREP1 SKIDA1 KIF1C TGIF2 ARHGAP45 ADAM19 MCM4 SLITRK1 PAWR GYS1 DRC8 ATP5MC1 TNIP3 ZBTB49 ALDH18A1 SEMA3F FUT8 UST TMOD1 ZEB1 CSMD2 TENT5A DCLRE1A AURKA SANBR GRID1 LSS MAML2 ACVR1B SHC3 SREBF2 ADHFE1 DNMT1 FEM1C OPTN RAPGEFL1 NCAM1 CBFB TRPC5 SOX5 USB1 TINF2 TENM1 ERAP1 E2F5 FLRT3 KLHL5 ADAMTS5 EPHA6 SLC29A2 MPV17 SYNCRIP KIF5C KCNK10 ZNF43 TXNDC12 HDLBP PLAGL1 SH3BP4 BOK CRHR1 CYP4F22 CACNA1D ANKEF1 MITF PTPRZ1 HOXB3 CDK5R2 NCAPD3 INSM2 IRS2 KRT23 ME1 PLCL2 MT3 DUSP5 FZD10 SOX10 CAMK4 COPS7B TRIM62 FFAR1 ELAVL1 AHSP GCNT2 CENPA ZNF326 BAIAP2 RCAN1 URI1 UBAP2L MCM3 GYPA AKAP7 PIK3R1 ADAM11 FOXA1 ANK2 SERPINE2 MGLL CACNA2D1 SYT16 PREX2 SMARCD3 H1-3 ARHGAP21 HNRNPA0 CNOT4 ITPR1 GPLD1 MCM8 SETD5 RASGRF1 ATP11B LAIR1 PELI1 LONRF2 ACTN2 PEBP1 DPYSL2 CCNA2 APBB1IP SAMSN1 ABTB2 STARD7 KLHDC4 ZNF282 SLC35F2 PPFIBP1 NCKAP1L ANKRD13D PLRG1 GALNT6 CHML EP300 ANP32B ABHD6 UBAP1 LRP5 EPS15L1 LCP1 CDH7 MTDH DSTYK ALDH5A1 SP1 SPTBN1 KNTC1 H1-1 PLCB4 MAP6 GPR17 ZBTB20 CD74 TGFB3 CYP4V2 THYN1 EIF3L TIAM1 PTGR3 NXPH2 XYLT1 MC5R NTHL1 SAV1 SLMAP SULT1C4 SERAC1 FBLN1 FOXP1 PHKG2 PTPMT1 POPDC1 PPM1L KIF18A MAN1C1 LMNB1 PHF6 HSP90B1 FGFR1 GLRA2 ESRP2 PGAP3 GLRA3 TSPAN33 WDR26 ADGRG2 SYN2 NR1D1 PPIF TMEM54 ZBTB25 S100A8 LMO3 CPVL F3 COQ4 TRIP6 UBE2L3 SMAD5 DHX16 ASL EIF3D MN1 FKBP14 GRB10 CDH18 BICC1 GPRC5C BCOR IL10RA ALPL NT5DC3 EHD3 SCD NDUFB2 GADD45G THRB CFAP263 SHISA2 TRIM14 RHBDL3 DPY19L3 SLC12A1 TRIM28 KLHL2 XPR1 RFTN2 SKAP2 SLC43A2 BABAM2 MAF APLF STIM2 SYT17 WASL APBA1 NOP2 ANXA6 VARS1 RBPJ STN1 AQR NDUFA12 NETO1 ZMAT2 SHB SRXN1 RASL10A CRYGD SMC1A NGB DTL KIF20A PLEKHA1 HIC1 GPRIN3 ASXL1 CAPN15 CDC42EP3 S100B CCDC28B JAZF1 NPRL3 C1QTNF2 FGF9 DHRS11 ATP8B2 PRSS23 EFCAB11 STING1 GATAD1 FBXL18 PJA2 STOM RPA4 ST6GALNAC6 PRPH2 DUT CELF3 LHFPL5 CSF1R ATP2B2 FHIT HDHD2 UBP1 MATN1 SGSM3 DNAJC25 NCALD HBE1 CDK6 ANKS1B PCDH17 SIAH3 NAPA TTC9C CNTLN CTNNBL1 PLPP6 PTPRG BACE2 PPEF2 DHX8 TSPAN6 H2BC17 TUT7 FSTL4 ZC3H13 JARID2 NELL1 PDE3A UNC5C NOTCH3 SF3B3 PGAP1 DLGAP5 FBXO21 ATF7IP KIF23 WSCD1 JMJD7-PLA2G4B SPATA6 UBE2C SEMA6C SALL1 NTSR1 BPHL GNL1 KDM5A EPHB1 PARP8 DNAH10 IRF2BPL TNNI3 FCHSD2 ANO3 ECH1 SARS2 PCDH8 KATNB1 SYT1 ITGA6 SYNPR CSTF2 GAS2L3 NUP37 BRCA2 TM9SF1 CADPS2 CAPRIN1 SLC25A39 STK17B HCRTR1 DUSP16 LRRC3 DVL2 CREG1 PLCD3 AVPR1A TENT5C GADD45B ADCYAP1R1 FGD1 AATF GRPR SLC4A3 SCGN FARS2 SH3GLB1 SRC PAPPA2 ANP32E ZFAND5 NADK2 MORC2 MAML1 PKIA ZNF160 TNNC2 SLC8A1 GXYLT1 HSDL2 DPEP1 BCAN MAS1 VWA1 CADM1 VPS37C KCNJ9 HEATR5A CCNI GADD45A SIK3 EIF5B CLIP4 CHRNA7 NFIA GPER1 DNER SPI1 MVB12A ROCK1 CAMK2G AHI1 NRP1 COL4A6 OSGIN2 LGALS3 B3GNT2 NEGR1 P2RX7 IKZF1 TRMT11 NME4 MTMR1 ALDOC ACOT12 CLIP3 HLX PDGFB SYMPK ANKRD28 KCNH5 UTRN ZMAT4 ANTXR2 FGF11 SIN3A DNTTIP1 ANKRD49 SMYD2 IPO7 AHR VGLL4 FH GABRQ LPL GALNT14 ATP1A3 PTPN3 HCN4 POLD1 SAAL1 TMT1A NFE2 TRIM47 ARNT2 SLC7A6 ABLIM2 NEK9 LRRC7 AVEN KCNQ3 KIF3C TMEM161B SORCS2 ORAI1 ABLIM1 RSPO2 ST8SIA2 LIN9 PHF1 PRKCA ACTR3B PTPRD NXPH4 DENND5B AURKB WARS1 UGGT2 FNDC3B FTL TLE2 ATP8B3 H2AC11 MACROD2 DDIT4L RFWD3 FUBP1 DRD4 FGD6 DGKB ARFGEF3 PTDSS2 ADAM22 BAZ2A CHRD CEP19 NRXN2 MDM2 DCP2 ST6GALNAC3 MBLAC1 KCNIP3 AGAP2 SSX2IP PUS7 METTL9 PLP1 CNRIP1 SYT6 HSPB1 HNMT VRK1 RGS7 IRF3 ABCD2 CKAP2 TMEM62 NAGS VSTM2L UQCR10 UCP2 GART KATNAL1 DPY19L2 LILRA1 PITPNM3 SHQ1 PTPRS STAMBPL1 MND1 ZSCAN9 SNAPC3 POFUT3 TOM1L1 NOXRED1 XPO5 NR4A2 ZNF382 VAPA ENO1 B3GALT5 CDH22 SHKBP1 EML5 FAABTP SOX4 PCBD1 RASSF2 SORBS2 CHRNA5 ISYNA1 RAB3C MRPL42 CHST12 NECTIN1 MCL1 TSPAN7 NDNF BAG5 FABP6 NUB1 RPL41 CFAP68 ZC3HAV1 IPO13 METTL18 PLBD2 ADAMTS3 GLG1 GFUS NFKBIB STK32B CDK4 ANXA5 ADCY8 TEC NUDT4 PARP1 SORT1 CX3CL1 SNX25 CEP85 RGL1 NKX2-2 TMPRSS13 GPRIN1 VAV2 CTF1 MEF2A GPR37 PTTG1 RAB31 DTNA GAD1 ZNF721 SRPK2 KCNN1 PLCG2 NFAT5 MAN2A1 ABRACL GRIK1 TMEFF2 AFF4 RIC3 CD99L2 NKRF IWS1 MDK LRRC2 PCGF2 SLC68A1 CMC2 GEMIN7 DIO2 PDK1 CDH8 AXL METTL22 CCDC149 TP53 TBC1D4 ADAT2 NCSTN FANCG FKBPL SGF29 FOXP2 SLC25A15 HJURP SUPT6H SH3RF1 MYC SLC4A1 YAP1 EDARADD AP1G1 MSH6 H3-4 ESYT2 TOP2B ZNF621 LGR6 SMO OXNAD1 PRCP IDH3G CASD1 ANK1 EFNB3 MBTPS2 PPP2R1B FXYD6 ITGB2 HACL1 HECA MPDU1 SYNE2 DONSON GRK3 CFAP36 CDC14A SYBU GFPT2 ARSK STK39 SCN3A HAPLN1 ANKRD52 IMMP1L PERP CACNA1C NEIL3 RB1 UBE2G1 MYF5 ETFB ZNF420 ELL2 H3C4 ACKR1 SPSB1 TOP2A SNCAIP NXT1 GRM7 KAT6B TNFRSF18 SERINC2 MLH3 PARM1 ECT2 ACOT13 RHEB TMEM33 OTUD7B NOTCH2 FBXO9 PGAP2 SIK1 ADCY1 ADAMTS7 TAF2 ARFGEF1 ZNF467 PTK2 TULP3 PRKCB MPDZ HAS1 MAMLD1 CLOCK CRTAC1 EHMT2 FEZF2 GSTK1 SLC35A4 TCF7L1 MYBL2 CALCOCO1 APH1B GDE1 SIPA1 ALG3 DLX5 PDPK1 GATM KCNE1 RBBP7 ASTN2 COX16 NMNAT3 AASDHPPT LRRC4C DIRAS2 LPIN1 ZBTB43 NFKB1 ESRRG ACTL6A AKT1 DCTN3 DEDD UHRF1 ARL4A ADD2 HEXIM1 STAU2 MGAT5B PRC1 ASPM ARHGAP22 RAB29 RPS21 RNF40 METTL14 KCNK12 LSM2 STT3B TGFBR1 KLHL41 CDKN3 SUPT5H SLC6A15 LGI1 DCAF16 LRRTM1 CBLN1 CNOT1 SLC25A3 DNAJC21 MRPL19 ATP5PO RASGRP1 ST3GAL1 CD53 NIPAL2 GPR137 HES6 DIAPH2 BUB3 LZTFL1 ANTXR1 LHFPL3 AFF1 AGO1 CD58 FHOD1 HACD1 KCNF1 MATK ZNF804A BANF1 PTER KCNH8 ZYX TSPAN17 PASK LMO7 AGK CLSTN1 TPT1 SMAP2 ROCK2 ENTPD1 RIMBP2 SGO1 GRIA1 CLPP ZNF697 OASL FDFT1 KLF5 LMO4 PTX3 TXNL4B MYCL ENOX2 THOC6 THBS2 ATP2C2 CXCR5 RAI14 MYLIP TSHZ1 SBNO1 PEX2 SRGAP1 RPRM VAMP4 PLXNC1 SNRNP200 INPP5J CPNE3 ZNF684 CASP8AP2 STARD13 SLC1A3 VASH1 MYH11 SDK2 MCTP1 LAMA5 ITPRIP NRIP2 PDE1A OTUD7A RGS9 ANKRD6 TMED5 NONO G6PC3 B3GNT4 EFNB1 MAN1A1 SLC15A2 SGCD NT5E GBF1 TDRD7 EIF4EBP1 RPRML LRRC8B PTGFRN TMTC1 ITGA2 ATP1A1 RNF123 FDPS BTG1 PLS3 CRKL PTPN11 SPRY2 TEX2 MPP2 HCN3 GP9 NLGN3 ACY3 DCTN4 PRPF8 QPRT OLFM4 GFRA1 KDM5B ATF4 LILRB4 STS LZTR1 PLSCR3 LPAR4 TAFA1 LMLN FOXA2 NMD3 ARMC5 FRMD5 CYB5R1 WIF1 IGFBP5 PITPNM2 ADAMTSL1 MCM2 RTTN MFAP3L MIPOL1 CLYBL DAD1 ST7 GPR34 RPA1 NOD2 ZNF106 SGK3 DCBLD2 COBL FAF2 ANKRD45 PCDHB2 CMTM5 MMAB LNPEP STX1A CASP2 BBS4 PPARGC1A EPB41L3 SMYD1 RNASEH2A GRM6 GTF3C3 CMC1 KLHL13 HIPK1 FAT4 COLEC10 EML4 NEBL CACNG2 OLIG1 ABITRAM LDLRAD4 KDM3A OAT RGS6 NAB1 SMG7 AP3M2 FBXO22 ZNF175 ACADVL PTPN13 ST3GAL3 PMF1 TNIP1 SPC25 KCNJ8 FOSL2 ELMOD2 JUND GTF2H5 TACR1 USP2 GPC4 BMPR1B MMP24 EFNA3 WNT7B DOK6 ZBTB2 E2F8 NFE2L2 NCK1 IFT122 INTS6 MYOZ3 LRRN2 SLIT2 CD276 MMS19 NUP93 INHBB APBA3 NAALAD2 CHURC1 SERPINI1 MAB21L1 FST DDI2 RHOH GTF2A1 NAV1 DAPK2 MYH14 CD81 DDX56 JAKMIP2 SNRPD1 PNPLA4

Column: 12862_2020_1633_MOESM1_ESM.xlsx-Table_S10-HIP
Caption: data across multiple brain regions downloaded from the Allen Brain Atlas [24, 25] (Table **1**)  Additional file 1: Supplementary Tables S1–S12
Genes (1771): PDE8B SYTL2 UBLCP1 MERTK BCO2 CLOCK DPM1 CNTNAP5 TRAPPC6A DAPK1 RAB22A DUSP16 MED17 E2F8 CD93 ZKSCAN4 AK1 GDA SRSF3 KIAA0040 ANKRD18A GRIA4 HELLS CAV1 MAPKAP1 SESN1 RNF220 NAPEPLD KPNB1 SLC12A7 FBXO32 CPEB1 ZNF418 MAPKAPK2 PTGFRN TDRD6 FADS3 GRIN2A STK38L APBB1IP ACTR5 SOX5 GBP1 RBM38 CISH AFF4 LIMS2 RARS2 FDFT1 VAV3 PPM1A CNNM1 KDM1A PROX1 PCNP IFIT2 CHST10 SPAG6 API5 BIRC5 RAPGEF4 TLCD1 POLQ ANKRD13D TPMT BRD8 SEPHS1 CBX2 ASCC3 TMEM59L GLS2 APP ZNF253 PAPPA2 SUPT16H ZNF646 NMD3 SNRPD1 DSTYK TREM2 TTLL3 SENP1 URI1 IQGAP3 THY1 ZNF354A MORN4 PAK5 PRKCG STXBP3 PTPRD LDLR LRP3 PTK2B CHST11 VPS26A TFAM SMIM8 BCL6 OTX2 TMOD2 SYNPR CHRM5 MOCOS SPC24 AATF PGM2 SVIL CXCL11 ANOS1 GDPD3 CTHRC1 RASSF5 CHCHD3 NEK4 PIP5K1A CLIC6 CCDC87 XYLT2 THRB VASH2 MIB1 RFC1 RIT1 CELF4 TNPO1 GPLD1 COMMD2 HAS3 PLEKHO2 CDC14A NR5A2 RTTN LRIG3 BAZ1A VWA5A DCP2 LMNB2 RHBDL3 GCGR LIN7A TUBB ZNF804A GLUD1 LARP7 ST6GALNAC2 TAPBP STARD7 DKK1 SELENOK PVR CACNA1A NAV3 MAF PPP1R3B SRFBP1 PDIA6 RBM3 SMARCC1 ETS2 WNT2B HJURP PHIP CHTF8 AKR7A3 SIKE1 OIP5 SCAMP5 DNAJB9 TUB TOM1L2 CDK4 DLGAP1 FANCI VAMP4 IFIT3 MDM4 MCF2L2 PID1 MAD2L1 ITGA9 SCLY TLN2 SND1 ARRDC3 SCML1 RAB11FIP4 TMLHE SIL1 FBXO7 S100A16 EHMT2 SLC12A5 GRM5 RSPH10B SPC25 TXLNA FAM168A PRMT6 CALU GCLC SLC4A5 SLC22A23 MCMBP PPM1M TAF13 FTL PRR11 RGS14 PTP4A2 PLLP PRR16 SEPSECS DHX35 HEMGN NTN3 TRMT5 UCP2 KPNA5 KIF1C CCT7 DIS3L ENC1 SLC2A13 TUBB1 PLD1 MOSMO SIRPA VTA1 GRID1 DYNC1LI1 PRLR CPSF3 SMPD1 YWHAQ DCLRE1A SKP2 POLE2 LBX1 NUP93 JPH1 RXFP1 RNASET2 KBTBD2 NCK1 FGD6 LHX9 CCKAR COX16 SAXO6 MCTP2 CPLX2 CDKL2 EPHA5 ADCY1 MPLKIP SORL1 SLC38A11 HECA CNR1 CHST1 UBE2T KLHL13 ZNF567 PATZ1 KDM4A PDE5A RANBP10 IDS KIF18A ZNF160 PTAFR MCM5 GNL2 TBR1 TBXAS1 SLC18A3 CHAF1B GBA2 CDCA2 NALCN DENND3 RRM1 THBD RNF43 KIF22 NIPAL2 PPM1J RECQL4 TBC1D10A U2AF1 SLC39A13 SGO1 GRIA1 SLC15A4 GFAP MBLAC2 DOC2B KIF13A IPO4 HBP1 ST8SIA2 SIDT1 ADAMTS5 THUMPD1 TMCC3 CST6 BTN3A3 GREB1 CEP104 ARMCX4 STOM PRC1 SYT16 DLGAP5 DIO2 PAQR6 MAPRE1 CPNE5 PABIR2 ANK3 FECH GAD1 FNDC4 MAPK10 TRA2B PRKCB SLC7A3 HCRTR1 CRBN HPGD ITGA3 CDC20B SERINC3 RAB6B TAFA1 ZBED8L LSM6 ZMYM4 P2RX5 REEP3 PREX2 CMAS STK32B CHRM1 EML5 FUBP1 AGAP2 TCTN2 ZDHHC13 IRX3 NTRK2 ENTPD3 ENPEP SPOCK3 CSRP2 AURKA DHTKD1 KIF3B JPH2 DMRTA1 SERTM1 FBXO31 LCMT2 MASP1 HCN2 CENPK HAUS6 HSD17B4 ECT2 SCN8A PRKD3 PRICKLE2 BEND4 ATP13A4 NOC3L ZBTB35 IPO11 DOP1B PLAAT5 SLK ZNF326 DMC1 RAB3B PRKCQ PIF1 RNF13 KIF9 ERI2 PKP4 SYNPO CEP170B VIT PPFIBP2 IGF1R NFIA EIF3E CLK3 MED28 MDH1B SARAF CENPH TRAK2 ERI1 ANKRD10 NRXN2 PLXNA2 MGAT1 NOL8 FGF14 ATM PRR18 RCOR2 AGTRAP MTDH SNRPB PKNOX2 JAZF1 CD36 CORIN PIH1D1 H2AC8 AP3M1 LLGL1 KDM5A ALOX5 MLEC GRM7 SLC24A3 KNTC1 ATP11B ZMYND11 TCF20 RASD2 VTI1A SHISA7 KIF23 KCNMA1 DACH1 NEK2 MLH3 CDKL1 NAPB TTC38 ACAT1 PGM3 DNER SYT14 SHC1 ID4 PDCL P3H2 AOAH CHST2 FANCC BCR NETO1 ERBIN ADAMTS9 CDKN2AIP HPS4 TMEM38A HRH1 STMN2 MICU2 DIAPH3 CADM2 BCOR RANBP3L LCP2 STK17B EPHA6 AIF1L RPL15 MTURN RSPH1 LMO3 TAOK3 CCBE1 CTPS2 FOXM1 PRKD1 PGRMC2 RP2 RCN1 TPM1 ALX4 DCAKD TANK GGCT CRTAP CHN1 DKC1 PPP1R18 CCDC149 DRC11 SHMT2 ADRA1D H2AC15 WNT3 ZDHHC20 HERC1 ITGB5 MRPS30 EPB41L4A IPO5 GYPA COG2 GASK1B KLC1 CANX NADK2 C11orf58 TICAM2 FAM216B SLC5A3 PPP2R2C GJD3 MAPRE2 EML1 POLR1D HPCAL4 ENOX1 DDIT4L TBC1D24 ANXA2 CYGB TMEM145 ISY1 GNA14 SLC4A1 LSAMP SYPL1 TENT5C AP3B2 COL4A6 PCSK2 HAPLN1 MRPL42 ZNF496 HNRNPF EHD3 ANP32E ARL5B SPATS2L PPAT DOK4 SMC2 MYO9A IPO7 TRDN RDH10 PRKN PHF23 DGKB LONRF2 PHB2 NT5DC2 KLHDC8B GNPAT GTF3C3 TPT1 MND1 LMO4 PPFIA2 CDH23 SLC9A9 ZCRB1 KRIT1 SRP68 MFSD2A DPH6 ZNF692 CMTM6 SLC1A4 GNAO1 GALNT15 SP3 TRIM14 TCP11L2 DNMBP TMEM97 CEP57 CCNY SRA1 MAPK8IP3 KIF2C DST INTS6 RBBP9 TMEM190 ATP13A3 ADAMTS19 SYNE3 FAM81A MAP7D1 ARPP21 AHCYL1 B3GNT4 GRIN3A PARD6G USP51 NIFK ABHD16B MTBP ANKS1B SLC7A4 RHBDL1 EXO1 WFIKKN1 PITRM1 FAM163A BZW2 RABGAP1 TNNT2 MOCS3 PLAAT3 HCN1 HBEGF PIK3IP1 VAMP2 TACC3 TRAM2 ABCA5 PRKG1 FAM107A TRPC7 DOC2A PILRB QNG1 TBC1D2B FST SORCS2 LMAN1 KLHL25 KCTD15 SLITRK6 XRN2 DNAJC27 MAT2B NOAZFP HOOK1 NDRG2 TMEM175 PLPPR4 TMX1 ITGA5 SV2B TMEM135 CAMK2N1 CSNK2B SDHAF3 CDIN1 MSI1 BBS5 MRPS14 MMD2 NRXN3 AP3B1 PHTF1 NPY CHRD ZNF670 DTL SLC30A4 ABCD2 ACSF2 PGM5 CEBPG STK24 DLEC1 PNOC CDON SNX33 SMAD5 COPZ1 CAPG ADGRG2 NAA16 DCUN1D4 RBM19 APCDD1 TFAP2C PRSS54 GAD2 HMX1 BFSP1 TES PKN2 SLA SINHCAF NT5DC1 MYT1L NAP1L1 FBXO22 ANO4 DHX8 HSP90B1 CDC25A KLF9 MFAP3L PTH1R HTR4 MAN2B2 RPUSD2 CCDC80 SPG21 ERCC8 B4GALT5 ADAM11 NIBAN2 INIP GDI2 RAB31 TAP2 MMUT ATCAY SMG1 PSMD2 NCOA2 SEMA6B TRIM50 RGS9 SFXN4 PSME4 ZNF691 CYP2E1 LZTFL1 TEAD2 UPF3B RBM41 NAALAD2 FBXO21 ECHDC1 PRKAA2 CDS1 SNX2 ITGA2 NUP37 TCP10L SPCS3 SPTAN1 SLC1A2 MCTP1 CDK2 FCF1 TMEM209 ALDOC ZBTB3 THOC6 VHL NFATC2 TIPRL ITPKA GHITM ABCE1 ANTXR2 EIF4E SNAP91 TXLNG CPNE7 SMIM43 ANK2 LRRC8B NOTCH3 LHFPL6 PLAG1 WFS1 MGAT4A CGNL1 AGO3 PLAAT1 SERINC2 ST3GAL5 ZBTB33 TPM3 MGLL MCM8 OSR1 DCLK1 CKAP2 ZC3HAV1L UBXN1 CCDC22 GPR153 SLC25A10 ZNF420 PAWR SUPT4H1 INTS12 XRCC5 CDKN3 KDELR2 FZD10 TNFAIP8 ST6GALNAC6 CYS1 SNX13 DGKA TTC39C DRC5 SLC25A39 ELAVL2 CYB5R3 ONECUT2 TMEM117 SOCS4 RAB27B SYNE2 NME4 APOE ITGB8 ZDHHC14 PIM1 SMC5 LPIN2 EPB41L4B ZNF20 FSTL5 MTFR1 GLRA2 TNFRSF10B FGFR3 USP37 SCN2A SEZ6 CDC45 CENPA SLC9A7 DPP10 TGFA UMPS MEAK7 PEG3 ANXA5 ABTB3 GLDN SLC41A2 BUB3 FZD3 AFG2A TMEM144 ITGA8 SNX25 TIAM1 PITPNM2 ZNF738 LDAF1 ARHGEF7 WDR41 RNF125 DLG3 PFDN2 DEF8 TSLIG3C COBL TTF2 DLL1 MYBL2 TMEM18 LRRTM1 B3GNT5 GSTCD CAMKK2 RPF1 MAML3 LRPPRC SF3A3 DLGAP4 ZNF569 PITPNM1 STXBP6 MFSD11 PDE8A H2AC6 SF3B6 SPDL1 ALG10 PIK3C2G PHKA2 PSEN1 RIMKLB LRFN5 SLC25A40 SLC4A4 MPPE1 GGT7 POC1A GPX8 TEX30 SLC6A6 WNT4 GJC1 GNB3 UBXN4 CACNB2 AHR LZTR1 IGF1 HTR1A SMC4 PTK7 RBBP8 RPL41 FAM13A FOXQ1 CENPF ZMIZ2 SYNJ1 SDHD H2AJ RBM47 TGFBR1 ADH5 CMTR2 CCDC60 WDR59 VCAN PDX1 ABCA2 HOPX F2R SHANK2 PLOD2 XPO5 SLC35E2B TMX4 KLF16 SP1 PSMD6 KIF4A BCL2 CCNA2 SSR2 TSPAN9 RASSF4 RCN2 PPBP CACNA1B TMEM67 PMPCB HOXA13 GPC4 ME3 NEK10 KY MBNL3 CLIC1 RASAL1 INHBB CCNL2 EPHB1 SKIL CNTLN TSPAN7 PDGFC RIMBP2 MAST2 ACTL6A CCDC91 HSPA12A SLC19A2 HIRA UST INVS SH3RF1 SMIM12 AVPR1A SIK3 AP4B1 ZBTB21 OLA1 RBPJ CCT2 GPATCH2 SMAD3 PARS2 DSCAML1 TMEM184C CSDC2 SH3BP4 ABCG8 KIF11 E2F1 OSTF1 RBL1 EAF1 H1-1 TMEM54 PRKCSH SLC60A1 KIF5C TPBG ESYT2 FZD8 TPRG1L CPNE8 PMAIP1 ACTN2 MAPKAPK3 MRPL44 NDUFA2 ARMC1 IPO8 MCL1 S100A8 LHX6 B4GALNT1 ELF2 ZBTB12 APLF MSH6 FANCB CALN1 CNTFR BBOX1 TLCD4 RBFOX2 JPH3 PCNX2 KDM4C MPHOSPH9 ITGB1 PPIL3 SEC24A SLC66A3 ZNRF1 ZNF395 AURKB CPSF4 CBX6 SLC25A14 TRIP6 AGO4 KLK7 KSR2 LPCAT1 FMNL1 MYRIP IGBP1 RYR2 PDE4DIP MID1 PSIP1 TP53 SLC6A7 KDM3A NEK7 EZH1 LIMD2 ASPM SOBP LPCAT4 OSMR KIF16B MET YIPF5 BIRC3 INSM2 NT5DC3 ATP2B2 MCM7 IL1R1 CAND1 RAP1GAP ALCAM LRRC7 BICD1 ATP2B1 ACSL1 EML4 SLC16A1 RASGRF1 ZIC2 RIOX2 CENPI AKR1A1 CD9 UHRF1 ITGB3BP OSGEPL1 ELK3 YTHDF3 NRBP2 KCNAB1 F2RL2 ARL6IP6 DTNA PMS1 WAPL IL27RA KRT77 KCND2 STK26 CGRRF1 GPR160 PAM ICA1 SCN3B DRC2 PCDH18 SOSTDC1 GFRA1 TBL1XR1 ELAPOR1 CFLAR PLSCR4 ITM2A NCAPD3 FGFR1OP2 NUP160 HCRT PRPF40A THAP6 HAND1 BRSK1 CDC23 TIMM17B CNTNAP1 LINGO1 PLXNC1 KIF14 TMEM106B POLD3 ZBTB10 SLIT2 DCLK2 NTHL1 LRCH2 RIMKLA MAPK1 TMEM151A GTSE1 ENPP3 TRIM3 CDH1 SLC38A9 FRMD8 CCDC136 ARID3A EMX1 RSPO2 ABRACL TAL1 EZR MAOA HIPK3 RASL10A ZNF516 DPM3 MPHOSPH8 IGFBP2 TIFA H2AC11 SLC15A2 SRSF1 TAS2R3 INHBA ZNF92 HMGA2 RFWD3 STS DLK1 EIF3D USP1 KDM5B BTAF1 PTCHD1 ANKRD6 CCND2 KCNC4 ADCYAP1R1 SMTNL2 WDR89 OPTN MRPL11 FLRT3 SHB RFX4 CNTN4 AK5 APC CRHR1 PREX1 ADAMTS6 INTS8 FBXW7 SGPL1 MPZL2 TRIO PPP6R3 PDK1 CD37 ZNF687 HBB ACAT2 NPY5R MCM4 PNMA2 CCDC134 NAB1 TTC13 ITPR2 CSPG5 NDE1 PIGK SVBP FANK1 PGCKA1 EMC10 MRPL35 IGFBP4 RGS4 RBMS1 UACA SERPINI1 BOK DCAF6 SLC8A1 SMAP2 DPH5 THBS4 PHACTR3 SKA3 C2CD2L GXYLT1 CYTH1 MTF2 EMX2 WDR49 RNASE2 LRCH1 VPS13B FGFR2 LRRC4C TBX3 ZBTB5 COG1 DDX59 RPA1 IER5L SMAD4 CHD1 ENPP2 UBE2G1 ATP11C LACTB2 ACOT9 PKD1 ECEL1 PIK3AP1 ESCO1 PHF6 RAD23B ATG16L1 IMMT LAPTM4A SKIDA1 DGKE GART AKAP6 CAMK2G AXIN2 TUT7 KIF3C AMD1 ZZZ3 GAS1 PTER ALDH1L1 NUP133 HCN3 SHROOM3 OAT HEATR1 DSN1 MATR3 ARHGAP19 PBK WDR11 RTN1 ICE2 DHPS SCAF11 SSRP1 IGF2BP1 NEUROG1 SCN1A IGHMBP2 SRGAP3 GALNT7 SPTLC2 MAP2K5 IL17RB CKS2 DGUOK CCDC138 ELAPOR2 RAP1A ZBTB26 ELMOD1 PAFAH1B3 BECN1 PATJ DHX57 CLYBL HPN LENG8 WNT7B CLIC5 FZD7 TIMP2 CDK14 ZSCAN12 SLC37A1 MYO5A NEIL3 TBC1D31 RAB4A TXNL4A QRFPR NIPBL CNBP PGM2L1 ARHGEF28 ITGAL IQSEC1 AHSA1 GPHN SLC34A2 DDX20 SLC20A1 CASKIN1 NUDCD2 EGFR RASL10B DPY19L3 FLT4 MED30 HIVEP2 FANCA GNL3 MITF FAM117A METTL18 GIT2 GPC6 ABLIM2 RNASEH2A VIM SHOX2 POLD1 CTRL PLBD1 GPSM3 RTN3 RPS6KA3 HBE1 PDE7A ATP6V0A2 EIF3H GOLGB1 CD96 CACNA1D LCLAT1 EFNB1 GFER SSTR1 ADAM22 RPS27L ACTR3B FBXL16 HK1 MED20 DLX1 FGF2 BMAL2 NUCKS1 AKAP7 RHOBTB3 NLGN3 NUF2 NEDD9 STX1A SEMA6D RGS22 DRD4 DCBLD2 TMEM59 TMPO CHRM3 EOMES CALD1 RAVER2 TYR GALT IL1B GABRA1 CDC34 EIF3B DDAH2 NOC2L EPHX1 PHF21B STT3B RAD51C BDNF ITGB4 SLC44A3 PTK2 GPR155 SERBP1 KLHL7 CA12 HTR2A GHSR PHACTR2 HDAC2 UBA2 MCM10 DOK5 WBP2 NGFR ENDOD1 RIC3 RALYL COCH TNFSF18 CFAP251 TAOK2 ZNF74 UNC5C SHISA2 ME1 SLC36A1 TSLIG3B POLR2C DNAJC1 BICC1 PCID2 MSH2 CLMP VPS8 WDHD1 ZNF573 WFDC2 RASL11B CEP44 FZD6 MOXD1 NR2F6 TNR TOR1B SGMS2 CIP2A NFYB ADAMTS16 VSTM2L PNPO LBH RTKN2 MKI67 LSM5 OPRD1 CASP2 RTKN TFEC PTTG1 PCOLCE2 PNCK HS2ST1 CD2AP PEBP4 MEGF11 ACLY SLC4A7 NXPH4 ZRANB3 REPIN1 TEF MRTFB DCAF12 FAM174A NAV2 ATP2B3 CACNA1I NIP7 LDHD WTAP MDGA1 ARFGEF3 NEDD1 ZNF107 MMP24 UGDH CCAR1 DNTTIP1 FKBP5 DEDD LYZ BEND5 TMEM204 RASGRP2 CNTN5 ETFDH SLC4A10 ATP1B1 NUDT12 IQUB ZNF618 SREK1IP1 ACTL6B MICAL2 NRGN CD109 CCNJL ANLN CLDN1 CD46 PRDX3 RFC3 ARF4 CAMKK1 UBE2C TOP2A GNG11 NCDN FAR2 LNX1 CEP250 SETBP1 TOP1 CD74 DSEL PIK3CG TPPP NPDC1 GNAI3 TEK ZFYVE27 ATG4C DSCAM EXOG TROAP GOLGA3 SZT2 HMGN4 WIPI2 TACR1 ELAVL4 NUP43 SLC7A14 SYNCRIP IL12RB2 TRIM22 POLR1H ATRX DYNLRB2 ARFIP1 SUV39H2 CDC20 EID1 GABRB1 CLN6 DYRK3 PSMD5 SGIP1 GCOM1 TMEM161B KCNJ16 RCOR3 DHX32 SNAPC3 METTL21A CHAF1A ZNF709 STK3 NPNT DNAJC9 TACC1 BACH1 TTC23 UNC80 PSD2 CBFB ERO1A TMEM38B TARS3 NVL CEP192 RAB3IP DCTPP1 RAB8B USP39 SOX3 EPB41 LZTS2 IFT80 ASPNAT PEX2 ZNF44 C2CD2 SLC38A7 KCNJ13 MCM6 LZTS1 ANKRD29 TSPO SLCO1A2 SLC22A4 PPP2R3C SLC31A1 ITCH DNAI1 GMPS KLHL14 BCL6B LGR4 CCNB1IP1 CNKSR2 SECTM1 LACC1 ZMYM2 CD82 GPC2 RALGDS RPA2 TAPBPL H3C4 DCDC2 TMEFF2 SERPINB9 UBA7 NDST3 UBASH3B MYO10 NHLH1 SSBP4 PDE7B CX3CL1 CDC6 DEAF1 CEP135 NONO ADD3 ZNF821 ANAPC16 KLHL24 ZNF219 SLC39A14 TRIM7 LIG3 EIF4EBP1 GRK3 NFIB HADHA TMEM14C PPFIBP1 CYSLTR1 PARPBP DEPDC1 ABCB1 PUM3 SGPP2 FUT4 NPHP1 NGLY1 ATP6V0E1 TNFRSF19 PARM1 IGF2BP3 JPT1 CDC42BPA GRIN1 SELENOO PIK3R2 LBR GINS3 GALNT12 MAPK8IP1 PRPSAP1 B4GALT6 KCNF1 APH1B ZNF793 BZW1 ANKRD13B KRTAP5-2 NIPA2 CHURC1 AIG1 MAVS ASAP3 SEL1L3 DDX50 ADGRB3 BRWD1 ABRAXAS1 KCNS2 TK1 GPC5 NCBP2 PRIM2 OPN3 AZI2 BRCA1 DDX18 DENND1B TAF5L CITED4 PDLIM1 ARK2C SAMD12 VGLL4 SYF2 SULF1 WEE1 TRAF3IP2 FXR1 ZNF85 SRP72 PIK3R4 COL2A1 DR1 IL1RAP SMPD3 SLITRK1 PTPRR SLC6A11 LPL LYPLA1 NOS1 DNAJA4 TRPM3 MEPCE STAG1 BRCA2 ST8SIA3 MYCT1 AAK1 THAP9 MRPL22 HSPA4 RPRM ADCY8 BBS9 KPNA4 ZNF804B CDK1 NOL4 RAPGEFL1 LYNX1 UTP4 PLA2G4C GPX7 JAK1 HSDL1 SLC5A6 GABRG1 SLC30A10 GCNT2 EMB L3MBTL1 NCAPG TBC1D1 FGFR1 HNRNPLL KLHL9 DNAJC21 NFATC3 SLF1
